Source: Rummagene, which extracts columns of genes from supplementary tables. Genes are given as human symbols even where the study used another organism, and not in the table's order.

Genes (9): ROBO3 EYS FAT1 CFH CDH23 PCDH15 FAT4 FBN2 FBN1
Column: 41598_2019_Article_39905.nxml--Protein
Caption: were retrieved from the HGMD (http://www.hgmd.cf.ac.uk/) for each of the nine multidomain proteins (Table **2**)  Disease-causing missense mutations with critical roles in protein stabilityEYSFBN1FBN2CFHPCDH15FAT1FAT4ROBO3CDH23

Paper: PMC6403380
